Source: Rummagene, which extracts columns of genes from supplementary tables. Genes are given as human symbols even where the study used another organism, and not in the table's order.

Genes (154): ACVRL1 ADCK2 AKT2 ALK ALPK2 ALPK3 ANKK1 ATM AURKA AURKB AURKC BRAF BRD2 BRD3 BTK BUB1 CAMK2B CAMK2G CAMK4 CAMKK1 CDC42BPA CDC42BPB CDK13 CDK18 CDK19 CDK2 CDK9 CDKL1 CDKL2 CHEK1 CHEK2 CHUK CIT CLK3 COQ8B CSF1R CSNK1G2 CSNK1G3 CSNK2A2 DAPK3 DCLK2 DCLK3 DDR1 DMPK DSTYK DYRK1B DYRK2 EIF2AK3 EIF2AK4 EPHA2 EPHA5 ERBB3 ERBB4 FGFR1 FGFR4 FGR FLT3 GRK2 GRK3 GUCY2C GUCY2F HSPB8 HUNK IGF1R ILK INSRR IRAK1 IRAK2 IRAK4 JAK3 KALRN KSR2 LCK LMTK3 MAP2K1 MAP2K5 MAP2K7 MAP3K11 MAP3K12 MAP3K15 MAP3K4 MAP3K6 MAP4K2 MAPK11 MAPK9 MARK3 MARK4 MLKL MST1R MYLK3 MYLK4 MYO3B NEK5 NEK6 OXSR1 PAK2 PAK6 PASK PDGFRB PDK2 PDK3 PIK3C2B PIK3CA PIK3CB PIK3CD PIK3CG PIK3R4 PIM1 PKN1 PRAG1 PRKCQ PRKD2 PRKG1 PRKG2 PSKH2 RIPK2 ROCK1 ROR1 RPS6KA4 RPS6KA6 RPS6KB1 RPS6KB2 SBK1 SCYL2 SCYL3 SGK2 SIK2 SPEG SRC SRMS STK10 STK17A STK24 STK26 STK32A STK32B STK35 SYK TAF1 TBK1 TNIK TNNI3K TTBK1 TTBK2 TXK TYK2 TYRO3 ULK2 ULK4 VRK1 VRK2 WNK3 WNK4 YES1
Column: media-5.xlsx-Genotype_hits-TIE1

Genes (97): ACVR1 ALK AURKA AURKC BMPR1B BMPR2 BMX BRAF BRD4 CAMK1D CAMKK1 CDC42BPA CDC42BPB CDK13 CDK14 CDK16 CDK2 CDKL3 CDKL4 CDKL5 CILK1 CSNK1G3 DYRK4 EIF2AK3 EPHA4 EPHB1 EPHB6 ERBB2 ERBB4 GRK3 GRK7 HASPIN HCK MAP2K6 MAP3K12 MAP3K4 MAP3K6 MAP3K9 MAPK11 MAPK12 MAPK3 MAST2 MKNK1 MLKL MOK MYLK4 MYO3B NEK1 NEK6 NEK9 NRBP2 NRK NTRK3 PAK2 PDIK1L PDK1 PIK3C2G PIK3CA PIK3CD PIM1 PIM2 PKDCC PLK3 PLK4 PRAG1 PRKAA2 PRKCD PRKCH PRKCI PRKCQ RIOK2 RIPK1 RIPK2 RIPK4 ROR1 RPS6KB2 RYK SGK2 SGK3 SPEG STK17B STK32A STK32C STK35 STRADB TAF1 TAOK1 TESK1 TNNI3K TP53RK TRIM24 TTBK2 TWF2 TXK TYRO3 UHMK1 WNK4
Column: media-5.xlsx-Genpotype_x_drug_hits-S1_S2_intersect_related_to_Figure_5B

Genes (6): MGMT MLH1 MSH2 MSH3 MSH6 PMS2
Column: media-2.txt--target

Genes (7): HPRT1 MGMT MLH1 MSH2 MSH3 MSH6 PMS2
Column: media-6.xlsx-HPRT1_MMR_sgRNAs_-_sgRNA_sequen-sgRNA_sequences_related_to_HPRT1_MMR_screens

Paper: PMC10312454
